Paper: PMC6506216
Source: Rummagene, which extracts columns of genes from supplementary tables. Genes are given as human symbols even where the study used another organism, and not in the table's order.

Column: v1.xml-Table_1-Gene
Genes (32): AJM1 BTNL3 CAMTA1 CASD1 CCDC57 CD247 CD28 CROCC2 FSCN1 IL4R KIF20B MED4 MIB1 MOB3C NCOA7 NHP2 PABPC1L2A PCDH12 PRPH RPL18 RPL28 RPL36 SCGN SDR16C5 SLC7A5 STK17B TBC1D4 TFRC TGFBR2 TRPV5 TTC9C VRK2
